Paper: PMC5874760
Gene lists read by software from the paper's tables and supplementary files (Rummagene). Names were converted to human gene symbols, whatever the organism studied; row order is not kept.

Column: proteomes-06-00001.nxml--Mascot_Protein_Score
Caption: ≤1.5 showed 85 unique proteins, of which 44 up-regulated and 41 down-regulated in PCa (**Table 2**)  List of identified proteins with differential abundance in PCa when compared to the three groups (BPH, BC, and RC) by LC-MS/MSCD14ACTA2AHSGAMY1AAMY2BENO1ANXA1AZU1CLUCOL6A1COL18A1C3DNASE1ENDOD1FGAFGGGRNHBBHPXIGHG1REG1AACP2ELANERNASE2SPP1AMY2APEBP1PZPPTGDSS100A9ROBO4LMAN2ITIH4ACTG2CTSBA2MANPEPANXA2APOA4CADM4GM2AHBA1HBDIGHG2IGHG4IGHV3-33IGLC6LTFGAAMPOPRDX2SERPING1POTEEAFMAPOA1APODAPOHCELCTSDCD59C4ACD55DSC2DPP7CD248IGKCIGKV2D-28IGKV4-1IGLV3-21IGLC1IGLC2KNG1NID1PGLYRP1PIGRAMBPF2RNASE1SPRR3SUSD2UMODPROZAZGP1KLK1PGLYRP2
Genes (16): AZGP1, FGA, ATE1, CD59, MASP2, KNG1, PTGDS, HP, TF, HBB, ITIH4, RBP4, VMO1, APCS, FGG, AMBP

Column: proteomes-06-00001.nxml--Gene_Name
Genes (75): ENDOD1, ANPEP, SPP1, ENO1, DPP7, RNASE1, DNASE1, A2M, F2, S100A9, ELANE, GAA, ACTA2, AMY1A, SUSD2, KLK1, NID1, PROZ, REG1A, UMOD, ACTG2, FGA, IGL, PGLYRP2, HBD, AHSG, HBA1, CLU, CEL, COL6A1, APOH, CADM4, SPRR3, AFM, C3, PZP, PIGR, AMY2A, ITIH4, MPO, PEBP1, PRDX2, RNASE2, PTGDS, DSC2, CD248, APOA1, ROBO4, LTF, CD55, GM2A, APOA4, AZU1, AZGP1, AMBP, COL18A1, ACP2, SERPING1, AMY2B, GRN, FGG, HPX, CTSD, ANXA1, CD14, LMAN2, CTSB, PGLYRP1, APOD, CD59, KNG1, ANXA2, C4A, HBB, POTEE
